Paper: PMC6209204
Gene lists read by software from the paper's tables and supplementary files (Rummagene). Names were converted to human gene symbols, whatever the organism studied; row order is not kept.

Column: pone.0205895.s003.xlsx-pedigree1-HGNC
Caption: A broader variant list is provided in the **S3 Table**  Overview of variants with an MAF ≤ 5% that were predicted to be potentially damaging by at least one of the five tools.Genetic variants with an MAF of ≤ 5% that were predicted to be potentially damaging by at least one of the five applied algorithms are shown in S3 Table. The identified variants were shared by all investigated BD cases in the respective pedigree.(XLSX)  Click here for additional data file
Genes (25): ADCY3 AGL C12orf71 CEACAM5 COL24A1 CYP3A43 GCKR HRC INTS13 MRPS9 OR2L8 OR51Q1 OR5AC2 P2RX7 PALMD PCNX3 RAB6C RARB SEMA4C SERPING1 SNX15 TDRD1 THRB TMEM220 ZC3H4

Column: pone.0205895.s003.xlsx-pedigree2-HGNC
Genes (24): ABCA4 ADAMTS12 ATG9A CCDC102B CLK4 DNAH7 EFCAB3 F3 GBP2 MED13 PITRM1 PLEKHH1 POU4F2 PPP1R12B PTPRT RCCD1 RGS8 RIOK3 RXFP1 SLC30A5 SYNE2 UNC13C VTI1B ZBP1

Column: pone.0205895.s003.xlsx-pedigree3-HGNC
Genes (100): ABCB5 ABCC6 ADAMTS13 ADCY4 ADGRE3 ADGRV1 AMPH ANKRD34B ARHGEF40 ATG4B ATP11A ATR ATRNL1 CAPN2 CAVIN2 CCDC152 CDC45 CEMIP2 CEP68 COL3A1 CRX CSNK1G3 CST4 DCST1 DCST2 DDO DIAPH3 DLG5 DYRK1B ECT2L EPS8L3 ESX1 EVC2 FAT1 FBN3 FGF1 FLCN GALNT6 GYS2 IRF7 KALRN KCNMA1 KCNN4 KCNT2 KIF27 KLF1 KRT12 KRT38 KRT71 KRT74 LENG9 LILRB5 LSP1 MOGAT3 MTHFSD MYH11 MYH7 MZT2B NAA38 OLFML2B OR1A2 OR52E2 OTUD6B PCSK4 PLOD3 POLR3A PRODH2 PTPRE RAD50 REXO1 RP1 SAMD5 SCAMP3 SELENOO SFT2D3 SFXN5 SHPRH SLC15A1 SLC38A8 SLC67A2 SORBS2 SPATA31D1 TACC2 TBC1D32 TDRD3 THYN1 TMEM176B TOLLIP TRPM3 TSLIG3C UBASH3A USP13 WNK2 WWP2 ZNF394 ZNF433 ZNF628 ZNF648 ZNF677 ZNF778
